Paper: PMC5083212
Source: Rummagene, which extracts columns of genes from supplementary tables. Genes are given as human symbols even where the study used another organism, and not in the table's order.

Column: NIHMS69767-supplement-Supplementary_Table_5.xlsx-List_of_Tshz3_targets-Unnamed_1
Caption: 70.1% has been associated with ASD, the second most represented disease (20.4%) being schizophrenia (**Supplementary Table 5**)
Genes (213): ACVR1C, ADCY1, ADCY2, ALDH1A2, AMPD3, ANGEL1, AOC3, APOLD1, ARMCX5, ARRDC3, ASCL1, ATF3, B3GALNT1, BHLHE22, BNC2, C19orf12, C1S, CAND2, CARM1, CCL28, CCNG2, CLDN1, CLDN11, CLDN20, CLK1, COG6, COL1A2, COL23A1, COL5A1, CPLX3, CRYM, CWC22, CXCR4, CXXC5, DCAF12L1, DDX3Y, DGCR8, DKK3, DNAJB5, DNAJC14, DNASE1L2, DR1, DYNLT1, ECHDC2, EDN1, EGR1, EGR2, EIF1B, EIF2S3, EIF4A3, ELK4, ELMOD1, EPCAM, EXOC8, FBXL14, FEZF2, FGF10, FJX1, FLRT1, FMNL3, FMOD, FOS, FOSB, FOSL2, FREM2, GABRA1, GDF10, GJA9, GJB4, GPR12, GPRIN2, GSG1L, GSKIP, H1-2, H1-3, H2AC6, HACD3, HELZ, HOMEZ, HS3ST3B1, HS3ST4, HSPA1A, HSPA1B, HSPB1, IER2, IGFBP3, IGSF21, INHBB, ITGB1BP2, ITIH2, JUN, KBTBD7, KBTBD8, KCNG1, KCNMB4, KCNS1, KCTD12, KDM5D, KIF26B, KIRREL3, KIT, KLF4, KLHL1, KLHL15, KLHL9, LCMT2, LDB2, LEPROTL1, LGR4, LIG4, LIME1, LOX, LOXL2, LRRC4, LRRTM1, MAB21L2, MAFK, MAPK7, MASP1, MEX3C, MEX3D, MID1, MRC1, MTPAP, NABP1, NDRG1, NGFR, NLRP5, NPY, NR4A1, NTRK3, ODC1, OGFRL1, OSBPL1A, PADI4, PAX2, PBX2, PCDH20, PDE2A, PIGV, PLEKHD1, PLN, PODN, POP1, POP4, PPP1R15A, PRDM8, PRKCB, PRRC1, PTGDS, PTGER3, PTK2B, RALBP1, RALGDS, RAMP3, RASA3, RNF44, RSPO2, SAMD9L, SBSN, SCRT2, SCUBE2, SERINC2, SERTM1, SH2D3C, SIGMAR1, SLA, SLC16A6, SLC1A2, SLC2A4RG, SLC44A5, SLITRK3, SNAP29, SNCG, SPSB1, SRSF6, SRSF7, SSTR1, STAC, STAC2, STK40, SULT1A1, SYNDIG1L, SYNPO, SYT11, TMEM170A, TMEM177, TOE1, TP53INP1, TP53INP2, TRHR, TRMT61A, TRPC7, TSHZ2, TXNIP, USP21, USP43, UTP14A, VAT1, VPS26C, WFIKKN1, WIPF3, WNT2, ZBED6, ZFP14, ZNF268, ZNF333, ZNF599, ZNF81, ZNF845, ZNF850, ZSCAN22, ZSWIM3

Column: NIHMS69767-supplement-Supplementary_Table_5.xlsx-Genes_diseases-Unnamed_1
Caption: 70.1% has been associated with ASD, the second most represented disease (20.4%) being schizophrenia (**Supplementary Table 5**)
Genes (153): ADCY1, ADCY2, ALDH1A2, AOC3, APOLD1, ARRDC3, ASCL1, ATF3, BHLHE22, BNC2, C19orf12, CAND2, CARM1, CLDN1, CLDN11, CLK1, COG6, COL1A2, COL23A1, COL5A1, CPLX3, CRYM, CWC22, CXCR4, CXXC5, DCAF12L1, DGCR8, DKK3, DNAJB5, DNASE1L2, DYNLT1, EDN1, EGR1, EGR2, EIF2S3, EIF4A3, ELMOD1, EPCAM, EXOC8, FBXL14, FEZF2, FGF10, FJX1, FLRT1, FMNL3, FMOD, FOS, FOSB, FREM2, GABRA1, GDF10, GJB4, GPRIN2, GSG1L, GSKIP, HACD3, HELZ, HS3ST3B1, HS3ST4, HSPA1A, HSPA1B, HSPB1, IER2, IGFBP3, IGSF21, INHBB, ITIH2, JUN, KCNG1, KCNMB4, KCNS1, KCTD12, KIF26B, KIRREL3, KIT, KLHL1, KLHL15, KLHL9, LDB2, LGR4, LIG4, LOXL2, LRRC4, LRRTM1, MAB21L2, MAPK7, MASP1, MEX3D, MID1, MRC1, MTPAP, NDRG1, NGFR, NLRP5, NPY, NR4A1, NTRK3, ODC1, OGFRL1, OSBPL1A, PADI4, PAX2, PCDH20, PDE2A, PIGV, PLEKHD1, PLN, POP1, PRDM8, PRKCB, PRRC1, PTGDS, PTGER3, PTK2B, RALGDS, RASA3, RSPO2, SCRT2, SCUBE2, SERINC2, SH2D3C, SIGMAR1, SLA, SLC16A6, SLC1A2, SLC2A4RG, SLC44A5, SLITRK3, SNAP29, SNCG, SPSB1, SRSF7, SSTR1, STAC, STAC2, STK40, SULT1A1, SYNPO, SYT11, TMEM170A, TMEM177, TOE1, TP53INP1, TRHR, TRPC7, TSHZ2, TXNIP, USP43, WIPF3, WNT2, ZFP14, ZNF333, ZNF81

Column: NIHMS69767-supplement-Supplementary_Table_1.xlsx-Sup_Table1-Supplementary_Table_1_Human_brain_and_nervous_system_pathologies_associated_with_genes_present_in_the_TSHZ3_coexpression_module
Caption: identity and connectivity: TBR116,17, FEZF214,18, FOXG113, SATB219,21, SOX531,32 and MEF2C33,34 (Supplementary Fig. 1a,b and **Supplementary Table 1**)
Genes (50): ADRA2A, AFF3, ARL4D, ARMH4, B3GALT2, BCL11A, CDH3, DPP4, EML1, EMX1, FAM81A, FEZF2, FLRT2, FOXG1, FRMD3, GAREM1, GRIK3, GRM2, ISLR2, KCNA6, KHDRBS3, KLHL1, LMO7, MARK1, MEF2C, MYO5B, NELL2, NEUROD2, NEUROD6, NOL4, NR4A2, NTSR1, OSBPL10, PRDM8, RAP2A, RPRM, SATB1, SATB2, SCUBE1, SEMA3A, SLA, SLC44A5, SOX5, SPIRE1, ST3GAL1, TBR1, TIAM2, TMEM108, TSHZ3, UNC5D
